Paper: PMC13812472
Source: Rummagene, which extracts columns of genes from supplementary tables. Genes are given as human symbols even where the study used another organism, and not in the table's order.

Column: 41698_2026_1653_MOESM1_ESM.pdf-0-Unnamed_0
Genes (41): AKT1, BCAR3, BCL2, CD36, CDH1, CDH5, CXCL8, EGFR, ENG, EPHA2, EPO, EPOR, ERBB2, FLT1, HIF1A, HSPB1, ID2, IL6, ITGB1, KDR, LAMC2, MMP14, MMP2, MMP9, NOS3, NOTCH1, NRP1, PECAM1, PROM1, PTK2, PXN, RHOA, SNAI2, SOX2, SPP1, STAT3, TGFB1, TP53, TWIST1, VEGFA, VIM

Column: 41698_2026_1653_MOESM1_ESM.pdf-0-Unnamed_1
Genes (41): ACSL4, AGPS, ANTXR1, ARG2, ATRX, BMP6, BRD4, CCN2, CNP, DCN, DGCR8, DLL4, DROSHA, EDNRB, EEF2, EFEMP1, F3, FGF1, FGFR2, FLT4, GNAS, IGFBP3, JAG1, KRIT1, KRT18, LAMTOR5, MAGEA3, MEF2C, MTAP, NHERF1, NR3C2, PARP1, PLG, PTGER3, PTGER4, S1PR1, STAT1, TJP2, TLR3, TPM3, TYMP

Column: 41698_2026_1653_MOESM1_ESM.pdf-1-EPAS1
Genes (35): AMOTL1, AQP1, AR, BMI1, BMP2, CASP3, CD93, CLDN4, COL4A2, CTNNB1, CXCL12, DKK1, EFS, ESR2, GLI1, IGF1, IGFBP2, IL10, ITGA5, LOXL2, LRIG1, MMP13, MYC, PLAUR, POU5F1, PRKCA, PTGS2, ROCK1, RUNX2, SDC1, TIE1, TNC, USP7, VEGFC, ZEB1

Column: 41698_2026_1653_MOESM1_ESM.pdf-1-RHOC
Genes (35): BECN1, CD82, CDK5, CFL1, CYSLTR2, DPY19L3, DSG2, EFNA1, EGR1, ERBB4, FOXQ1, FZD2, HBEGF, HDAC3, HMGA2, HNRNPA2B1, JAK1, KLF4, L1CAM, LEP, MACC1, MAP1LC3A, NFE2L2, PIK3CA, PRDX2, ROBO1, ROCK2, RUNX1, SMAD3, SOX7, STMN1, TFPI2, TP53INP1, WNT3A, ZEB2

Column: 41698_2026_1653_MOESM1_ESM.pdf-1-TNF
Genes (35): ATM, BAX, BDKRB2, BMP4, BZW1, CASP9, CCR7, CDC42, CNR1, CUL2, CXCR3, EZH2, F2RL1, GDNF, HGF, ICAM1, IDO1, MTOR, NEU1, NOS2, NPPB, NPY, NR1I2, PDGFRB, PIK3CB, PRL, SELE, SEMA4D, SHH, TBXA2R, TNFRSF11B, UHRF1, VASP, VCAM1, VIP

Column: 41698_2026_1653_MOESM1_ESM.pdf-1-FZD7
Genes (35): ADAMTSL1, ASB10, ATP5IF1, BAG6, BEX2, CLDN9, COX7A2, CXCL11, DHX38, DTX3L, ESYT1, FMOD, HTATIP2, IL17F, IRX1, KHSRP, MT-CO2, NUPR1, PANK4, RAB10, RAB18, RBCK1, RGS3, RNF182, RNF213, S100A10, SMAD5, SND1, SVIL, TMEM98, TRIM35, TRIM51, TUBB6, UCHL5, UTS2

Column: 41698_2026_1653_MOESM1_ESM.pdf-3-Unnamed_0
Genes (22): ACTB, ACTG1, B2M, EEF1A1, FTH1, FTL, GAPDH, GSTP1, HSPB1, KRT14, KRT17, KRT5, KRT6A, PPIA, PTMA, S100A10, S100A11, S100A2, S100A6, SFN, TMSB10, TPT1

Column: 41698_2026_1653_MOESM1_ESM.pdf-3-Unnamed_1
Genes (22): BIRC5, CALM2, CCNB1, CDC20, CDKN3, CENPF, CKS1B, CKS2, H2AZ1, H4C3, HMGB1, HMGB2, HMGN2, PTMA, PTTG1, SMC4, STMN1, TUBA1B, TUBA1C, TUBB, TUBB4B, UBE2C

Column: 41698_2026_1653_MOESM1_ESM.pdf-3-Unnamed_2
Genes (19): AHNAK, APP, CANX, CLSTN1, COL17A1, DSP, FLNA, HLA-A, HLA-B, HSP90B1, ITGA6, ITGB1, ITGB4, LAMB3, LAMC2, MYH9, PLEC, PSAP, SLC2A1

Column: 41698_2026_1653_MOESM1_ESM.pdf-3-Inflammatory
Genes (22): ANXA1, CNFN, COXFA4L3, CRCT1, CSTA, CSTB, DUSP5, ECM1, ERO1A, IL1RN, KRTDAP, LCN2, RHCG, S100A7, S100A8, S100A9, SLPI, SPRR1B, SPRR2A, SPRR2D, SPRR2E, SPRR3

Column: 41698_2026_1653_MOESM1_ESM.pdf-3-Unnamed_3
Genes (22): ACTB, ACTG1, ALDOA, ANXA2, ATP5F1B, CD9, GAPDH, GSTP1, HSP90AA1, HSP90AB1, HSPA8, HSPD1, KRT19, LDHA, LDHB, NPM1, PRDX1, SLC25A3, SLC25A5, TAGLN2, TALDO1, TKT

Column: 41698_2026_1653_MOESM1_ESM.pdf-3-Unnamed_4
Genes (21): ATF3, BTG1, BTG2, CEBPD, DNAJB1, DUSP1, EEF1A1, EGR1, FOS, FOSB, HSPA1A, IER2, IER3, JUN, JUNB, JUND, NFKBIA, PPP1R15A, SAT1, ZFP36, ZFP36L1

Column: 41698_2026_1653_MOESM1_ESM.pdf-3-Oxidative
Genes (21): ATP5MC2, ATP5MC3, BTF3, CHCHD2, COX4I1, COX5A, COX5B, COX8A, COXFA4, EEF1B2, ELOB, FTL, H3-3A, HINT1, MIF, NDUFB9, NME2, PPDPF, SERF2, SLC25A5, UQCRQ

Column: 41698_2026_1653_MOESM1_ESM.pdf-3-Antigen
Genes (22): AGR2, AZGP1, CCL28, CD74, CLU, DMBT1, FDCSP, KRT7, LCN2, LTF, LYZ, MMP7, MUC7, NDRG2, PIGR, PIP, RARRES1, S100A1, SAA1, SCGB3A1, SLPI, WFDC2

Column: 41698_2026_1653_MOESM1_ESM.pdf-4-COL7A1
Genes (24): B2M, BSG, CALR, CD44, CD9, CTSB, DSC3, DST, EIF4G1, FN1, GRN, HLA-C, HNRNPU, HSPA5, JAG1, KRT5, KTN1, NUCLEOLIN, PERP, PRKDC, SDC1, SLC7A5, TACSTD2, TGFBI

Column: 41698_2026_1653_MOESM1_ESM.pdf-4-PI3
Genes (24): ADM, ANKRD37, APOBEC3A, CD24, CEACAM5, CLDN4, CLIC3, CXCL8, ELF3, EMP1, FAM25A, HILPDA, KRT13, KRT16, KRT17, LYPD2, MXD1, PRSS22, PRSS27, S100A12, S100P, SAT1, SBSN, SPRR2F

Column: 41698_2026_1653_MOESM1_ESM.pdf-4-PKM
Genes (24): AKR1C1, ANXA1, BCAP31, C1QBP, CALR, CFL1, CLIC1, EIF3K, ENO1, EPCAM, HSP90B1, ITM2B, KRT18, LAPTM4A, LGALS3, NQO1, NTS, PDIA6, PGK1, PPIB, PSMB1, PSMD8, RAN, SKP1

Column: 41698_2026_1653_MOESM1_ESM.pdf-4-KLF6
Genes (23): ACTG1, CLDN4, CLU, CXCL2, CXCL8, DNAJA1, ELF3, GADD45B, HES1, HSPA1B, HSPA8, IRF1, KRT15, NCOA7, NR4A1, PABPC1, PMAIP1, PNRC1, PTMA, RHOB, TNFAIP3, TPT1, TSC22D1

Column: 41698_2026_1653_MOESM1_ESM.pdf-4-COX7A2
Genes (24): ANAPC11, ATP5MG, COX7C, CSTB, EEF1A1, EEF1D, EIF3K, FAU, FXYD3, GPX4, H2AZ1, HSPE1, KRT18, OAZ1, SELENOW, SERP1, SIVA1, SNRPD2, SRP14, TMA7, TOMM7, TXN, UQCR10, UQCR11

Column: 41698_2026_1653_MOESM1_ESM.pdf-4-SAA2
Genes (23): ALDH1A3, B2M, BPIFB1, C3, CD14, CD24, CST3, CXCL17, FAM3D, GNAS, HLA-DRA, HLA-DRB1, LRRC26, MGP, MSMB, MUC5B, ODAM, PROM1, SLC34A2, STATH, TCN1, TIMP1, ZG16B

Column: 41698_2026_1653_MOESM1_ESM.pdf-5-pEMT_subtype
Genes (39): CAV1, CAV2, CCNB1, CDC20, CDKN3, CENPF, CKS2, COL17A1, CXCL14, FLNA, FN1, FST, GPNMB, H2AZ1, H4C3, IGFBP2, INHBA, ITGA6, ITGB4, LAMA3, LAMB3, LAMC2, LGALS1, MKI67, MMP10, MT2A, PLEC, PTHLH, PTTG1, SERPINE1, SLC2A1, SLC7A5, STMN1, TGFBI, TNC, TOP2A, TUBA1B, TUBB, UBE2C

Column: 41698_2026_1653_MOESM1_ESM.pdf-5-pEMT_module
Genes (36): AHNAK, APP, B2M, CALR, CANX, CLSTN1, COL17A1, COL7A1, CTSB, DSC3, DSP, DST, EIF4G1, FLNA, FN1, GRN, HLA-A, HLA-B, HLA-C, HNRNPU, HSP90B1, HSPA5, ITGA6, ITGB1, ITGB4, JAG1, KRT5, LAMB3, LAMC2, MYH9, NUCLEOLIN, PLEC, PSAP, SLC2A1, SLC7A5, TGFBI

Column: 41698_2026_1653_MOESM1_ESM.pdf-5-DEGs_in_VM
Genes (39): ALDH1A3, ARHGEF5, BAIAP2L1, C19orf33, CDH3, CLDN1, CLDN7, CYP24A1, CYP2S1, DNAH17, DSG2, DUOX2, EHF, ELF3, FAT2, FERMT1, FGFR3, FOXE1, GPRC5A, GRHL2, HAS3, INAVA, IRF6, ITGA2, KRT19, LAMB3, LY6D, LY6K, PAX9, PDZK1IP1, RAPGEFL1, RHBDL2, RIPK4, SACK1A, SPTBN2, TMPRSS4, TNS4, WNT4, WNT7B

Column: 41698_2026_1653_MOESM1_ESM.pdf-5-VM-related
Genes (39): AKT1, BCAR3, BCL2, CDH1, CDH5, CXCL8, EGFR, ENG, EPHA2, EPO, EPOR, ERBB2, FLT1, HIF1A, HSPB1, ID2, IL6, ITGB1, KDR, LAMC2, MMP14, MMP2, MMP9, NOS3, NOTCH1, NRP1, PECAM1, PTK2, PXN, RHOA, SNAI2, SOX2, SPP1, STAT3, TGFB1, TP53, TWIST1, VEGFA, VIM

Column: 41698_2026_1653_MOESM1_ESM.pdf-6-SERPINE2
Genes (10): BIRC5, CKS1B, COL7A1, HMGB2, ITGA3, ITGB1, MET, NUSAP1, SMC4, TPX2

Column: 41698_2026_1653_MOESM1_ESM.pdf-6-KTN1
Genes (10): BSG, CD44, CD9, DSG3, ITM2B, P4HB, PERP, PRKDC, SDC1, TACSTD2

Column: 41698_2026_1653_MOESM1_ESM.pdf-6-SOWAHC
Genes (10): ABHD17C, ARHGEF16, C1orf116, FOXQ1, KRT15, PITX1, PLCH2, RDH10, SACK1F, SACK1H

Column: 41698_2026_1653_MOESM1_ESM.pdf-6-CD36
Genes (10): CD93, EPAS1, GLI1, IGF1, MMP13, PRKCA, PROM1, TIE1, TNC, ZEB1
